Paper: PMC8452537
Source: Rummagene, which extracts columns of genes from supplementary tables. Genes are given as human symbols even where the study used another organism, and not in the table's order.

Column: mmc3.xlsx-Table_S2-Supplemental_Table_2_Complete_list_of_genes_in_the_leading_edge_subsets_from_Gene_Set_Enrichment_Analysis_GSEA_on_custom_pathway_in_bulk_RNA_sequencing
Caption: the expected enrichment of this gene set in the hypoxia group (Figure S2D and **Table S2**)  Table S2. Complete list of genes in the leading edge subsets from gene set enrichment analysis (GSEA) on custom pathway in bulk RNA sequencing, related to Figures 2A, 3E, 3F, and S2D
Genes (42): ADAM10, ANXA4, APP, ARRB1, BHLHE40, BHLHE41, CDKN1B, CEBPA, DLK1, DLL1, EGFL7, EPN1, FBXW7, GATA2, HEYL, HIF1AN, IFT74, IL2RA, JAG2, KAT2B, KIT, LFNG, MAML3, MDK, MESP1, MMP14, MYC, NFKBIA, NIBAN2, NKAP, NOTCH2, PEAR1, PSEN1, RBM15, RPS19, SEL1L, SNW1, STAT3, TGFB1, TGFBR2, TSPAN5, YBX1

Column: mmc3.xlsx-Table_S2-Unnamed_4
Genes (36): ABCB1, CD109, COL5A1, DAPK1, DLK1, DRAM1, DUSP6, EPC1, FLT3, FNBP1, H2AC18, H2BC5, HOPX, HOXA5, INSIG1, JUN, KAT6A, KMT2A, MEIS1, MLLT3, MSMO1, NPR3, PAM, PPP1R16B, PRKCH, PROM1, PTK2, RNF125, RSL1D1, SMARCA2, SPINK2, SPTBN1, TFPI, TPT1, YES1, ZBTB4

Column: mmc3.xlsx-Table_S2-Unnamed_8
Genes (230): ABCB1, ABHD4, ACAD10, ACOT11, ACOX2, ACSS2, ADAM10, ADD3, ADIPOR1, AFAP1L2, AGPAT2, AHNAK, ANGPT1, ANXA4, ARHGEF12, ARL6IP1, ASGR1, ATRN, BMERB1, BRI3, C1orf21, CAMK2D, CAPN2, CASP4, CAVIN1, CD200, CD300A, CD4, CDH7, CEP15, CKAP2, CLIC2, COL5A1, COL6A2, COP1, CSF3R, CTBS, CTSB, CXCL2, CYBRD1, CYP51A1, DAPP1, DCHS1, DCTN4, DDX3Y, DEPP1, DIP2B, DLK1, DUSP3, DUSP6, ELAPOR2, ENSA, EPS8, ESAM, ESCO1, EVI2B, F11R, F12, FAM117A, FBXW11, FCHO2, FHL2, FKBP9, FLI1, FOXP1, FTH1, FXYD6, GATA2, GBP2, GCOM1, GLIPR1, GLTP, GNAI1, GSTM1, GSTM3, H2BC18, H2BC21, H2BC3, H2BC5, HDAC9, HEMGN, HLA-DPB1, HLA-DRB5, HOPX, HOXA5, HSD17B11, HSP90B1, HSPA2, ID1, IDI1, IDS, IFT74, IL4R, IL6ST, INPP4B, INSIG1, INSIG2, IQGAP2, IQSEC3, ITGA6, ITM2A, ITM2B, KIAA1143, KIT, KLF9, LAG3, LAMP2, LCOR, LDLR, LEMD3, LGALS8, LIMS1, LMO2, LPIN2, LRBA, LRP1, LRP10, MAFF, MAML3, MBNL2, MEIS1, MEST, MFAP2, MPZL2, MSRB3, MYCT1, MYL9, NAMPT, NAP1L1, NFE2L2, NFKB1, NIPBL, NPR3, NRIP1, PEAR1, PFKFB4, PGK1, PGRMC2, PHF3, PIK3C3, PJA2, PLD3, PLOD2, POFUT4, PPP1R16B, PPP1R9A, PPT1, PRDM16, PRELID2, PRMT2, PROCR, PROM1, PRR7, PTGS1, PTK2, PTPRM, PTX3, RAB11FIP5, RAP1A, RAP1B, RFC1, RGS10, RIN2, RNASET2, RNF125, RORA, RPSA, RTL5, SACS, SAMD9, SELENOM, SERINC3, SERPINI1, SESN1, SFXN3, SIRPA, SIX5, SKAP1, SLC16A3, SLC22A17, SLC25A43, SLC8A3, SLCO3A1, SLITRK4, SLK, SMOX, SNTB1, SNURF, SNX9, SOCS3, SORL1, SPAG1, SPDYA, SPP1, SRGAP2, ST7, STARD10, SYF2, TANK, TCEAL3, TCN2, TFG, TFPI, TGFBR2, TIE1, TLE5, TM4SF1, TMEM163, TMEM45A, TNFRSF10D, TSPYL5, TUBA1A, TUBA4A, UBE2H, UBE2Z, USP51, VEZT, VPS13B, XBP1, YES1, YWHAG, ZNF124, ZNF318, ZNF347, ZNF404, ZNF521, ZNF630, ZNF654, ZNF791, ZNFX1

Column: mmc3.xlsx-Table_S2-Unnamed_12
Genes (31): ADM, ALDOA, BHLHE40, BNIP3, BNIP3L, CCNG2, CD99, CDKN1B, COL5A1, ENO1, FTL, GAPDH, HK1, HK2, IGFBP2, JUN, LDHA, MIF, P4HA1, PFKL, PFKP, PGK1, PKM, SLC2A1, SLC2A3, SPP1, TFRC, TGM2, VEGFA, VIM, XRCC6
